Gene lists read by software from the paper's tables and supplementary files (Rummagene). Names were converted to human gene symbols, whatever the organism studied; row order is not kept.

Genes (5): AR, CRTAP, IFITM5, SERPINH1, SP7
Column: 13619_2022_Article_146.nxml--Gene_Symbol
Caption: manifestations and varying disease severities within individuals from the same family (Thomas and DiMeglio 20**1**)  Overview of OI classification and phenotypesCOL1A1 or COL1A2ADARCRTAPSERPINH1IFITM5SP7AR/AD

Paper: PMC9892307
